Paper: PMC10726867
Source: Rummagene, which extracts columns of genes from supplementary tables. Genes are given as human symbols even where the study used another organism, and not in the table's order.

Column: ACEL-22-e13995-s001.docx-17-geneID
Caption: participants without any health‐related outcomes at baseline or during the follow‐up were included (Figure **S1**)  Data S1  Click here for additional data file
Genes (17): ABCB9, B3GNT4, CCDC62, CDK2AP1, CLIP1, DENR, GTF2H3, HCAR1, HIP1R, KNTC1, MPHOSPH9, OGFOD2, PITPNM2, SNRNP35, TCTN2, TMED2, VPS37B
